Paper: PMC12590719
Source: Rummagene, which extracts columns of genes from supplementary tables. Genes are given as human symbols even where the study used another organism, and not in the table's order.

Column: 12967_2025_7047_MOESM4_ESM.docx-1-Gene
Genes (5): FTL, GAPDH, GPX4, NFE2L2, SLC7A11
